Source: Rummagene, which extracts columns of genes from supplementary tables. Genes are given as human symbols even where the study used another organism, and not in the table's order.

Genes (9): CCL2, FTH1, FTL, HMOX1, IL6, NQO1, PRDX5, SOD2, TXNRD1
Column: pone.0187934.s004.docx-0-Name
Caption: 18s ribosomal RNA. The sequences of primes used in this study were described in **S1 Table**  Sequences of the primers used in the real-time RT-PCR analysis.(DOCX)  Click here for additional data file

Paper: PMC5679535
